Paper: PMC10293211 (part 4 of 5)
Source: Rummagene, which extracts columns of genes from supplementary tables. Genes are given as human symbols even where the study used another organism, and not in the table's order.

Column: 41598_2023_37606_MOESM2_ESM.xlsx-Severe_vs_Controls_T1-gene_id
Caption: Supplementary Information 2
Genes (1480): RPL9, UPB1, CIITA, NR3C2, CAMP, FCGR2B, BPIFB2, GBP4, RBM3, TIGD3, NFIL3, PTGDR2, PABPC4, LRFN2, GIMAP6, LGALS3, PLEKHB2, SLC36A1, HELZ2, AK1, FAM181A, MOV10, RPL3L, DPYS, OXNAD1, SNX10, SKA1, LMNB1, SLC27A1, PI16, RABGAP1L, PTX3, RHBDF2, GNA15, NMI, EVL, CCDC14, ANKRD22, CD8B, C12orf57, PRSS36, BMX, IFIT2, FLOT2, CLEC1B, TRABD2A, MKI67, B3GNT2, PTGR3, CCL2, DRC1, GADD45A, PARP10, CXCR3, HAUS4, CSRNP1, FCRL3, NUSAP1, RPS6KA5, TFAP2A, GPC4, HPDL, SIGLEC1, CNR2, OTP, CTSD, CD72, ATP2C1, DHRS3, EMP1, SHISAL2A, BCL2A1, MYCL, MRPS25, TPST2, CENPF, LDLR, DYSF, CFAP36, APBB1IP, FSTL3, H2AC4, LHX3, CAPNS2, AZU1, PPP1R3B, RPS13, UCKL1, EEIG1, SAMD14, ARL4C, KIAA0319L, MGST1, TNFAIP6, RASAL1, IFI44L, FOLR3, ANXA3, EEF1B2, ELAPOR1, BMP6, CYSTM1, FAM20A, STRADB, BATF3, LTB4R, LANCL1, RPL37A, BTF3, SIGLEC5, EGFL7, ADM, TMEM165, LALBA, RASA4, TNFAIP3, MGAM, STXBP2, KIF14, CLC, GRK3, SLC4A7, RTKN2, RPS2, TMEM8B, RBM47, CD52, ADAR, FAM131C, RPL10L, CGAS, PTGS1, GBP3, BUB3, DEPDC1, SLC26A8, IQSEC2, RPS21, TLN1, IFIT3, CLEC5A, LAMB1, MSN, APOL2, MRPS35, ZNFX1, RACK1, MYBPH, EIF3L, GINS1, UBE2T, ALPL, ARL14EP, LGALS9, C14orf132, DYRK2, P2RY10, TUFT1, VASH1, ZC3HAV1, CLIC5, PPDPF, CDKN1C, CA8, DIAPH3, CCNB2, MGAM2, RPL29, TAP1, CACNB4, SREBF1, AGFG1, CARD9, LFNG, CKAP4, LRRC75A, SLC2A14, RGS4, KLRF1, PDP1, CAMKK2, GALNT3, TC2N, ST6GALNAC1, CCRL2, VPS51, CD40LG, TRIB1, SIPA1L2, SPTLC2, H1-6, SDHAF1, ALDH1A1, ACOXL, EEF2K, CREB5, PLIN3, TMEM54, SLC25A34, EPHA4, METTL9, EEF1A1, CCN3, MAP2K6, SELP, TMEM119, BIK, MCM4, KIAA1958, UGCG, LOC400499, HLA-DRB4, RPL13A, SHKBP1, RPLP0, ARPC5, CCNA2, ACVR1C, KRTAP10-12, DDIT3, MMRN1, SMR3A, H2AC17, IFITM1, EIF3E, BASP1, CD3G, EEF1G, ADAMTS10, BACH1, BCL6, SLA, GPR84, CTSG, DDX60, FPR2, MARCKS, CRYM, PCGF5, ZWINT, ACSL4, DNAL4, MCTP1, RPS15A, CXCR1, EIF4E3, MVB12A, TNRC6A, RAB32, ASAP1, FOXH1, EPHB1, ARHGEF11, ZNF354B, H4C4, TP53I3, SLPI, LMTK2, RPL30, AP5B1, ZYX, DHCR24, RMI2, TTC39C, RPL10A, JPT1, UBE2Q2, SULF2, RGS12, ITGB3, ENHO, DACH1, ATP9A, OLIG1, RALB, RNASE6, PROC, NT5C3A, GLIPR1, H2BC15, H2AC11, IFI6, HLA-DMB, SMIM1, CFLAR, DNAI2, BIRC5, RETN, FRMD3, MX2, DEFA3, PLEKHA1, TECPR2, GNG14, CASP5, DBN1, IRAG1, CD28, STAT4, H3-7, FXYD2, TBXA2R, EEF2, IFIT1, SPAG5, PSTPIP2, ROBO3, CLSPN, HVCN1, CRTAM, PDZK1IP1, RPL23, RNH1, PML, LHFPL5, POR, PASK, IRF9, MAB21L2, CEP104, H3C4, H1-2, HIGD2B, LRRD1, STYX, PACS2, PLAUR, INPP4B, PARP14, CUX1, ACOT12, ZNF579, NYX, TMT1B, ELMOD3, ARHGAP26, FHIP2A, SYT17, C4BPA, IFI30, CXCR6, LRRN3, SMPD3, C1QB, H2AC15, CMTR1, PXN, TLR2, RPS29, GYPC, PEAR1, IL7R, GK3, BAALC, PGAP3, EHD3, TNFRSF25, RPS27, ANTXRL, H2BC5, LYPD2, CD63, CACNA1E, OLFM4, OR52K2, TNFSF15, OTOA, TYMS, CSF1R, DRC8, NEXN, VWCE, TREML1, PRIMA1, GPA33, DSC1, ADRB2, NECTIN2, CLEC4E, TMEM204, TRAFD1, HMX1, IL10, TBATA, LGALS8, IL5RA, ELMO2, RPS4X, RAB13, ZSWIM7, NAB2, LONP2, INSC, KIR2DL4, DTL, PNMA5, RASGEF1A, CTSO, HLA-DQA1, AHNAK, RSAD2, H3C10, NTNG2, EPS8, KLRC4, C1S, NCOA7, GIMAP5, TP53I11, RPS3A, PYGL, FERMT3, NAP1L1, SLC2A5, SAMD9L, DEPP1, LIMK2, ACRBP, N4BP2L2, TCF7, CASS4, IFITM3, TIMM10, TTLL8, MAFG, GARRE1, PROK2, ADORA2B, TRAF1, BST1, GP6, SLC16A3, OR4C3, SYNPO, SLC25A6, SULT1B1, INSL3, DNAJC13, JPH3, BCL3, C2, TOR1AIP2, CENPW, PLA2G7, HSPA6, CD3D, CHPF, SHCBP1, RPS16, ASPSCR1, MPO, FBXL13, WSB1, APBA2, CHAC1, TBC1D4, TOR1B, CFAP97, GPR141, ZFP90, LRG1, TOMM7, ECRG4, TBL3, CDKN1A, PLXDC2, TPPP, POGLUT1, RNF24, GPSM1, RPL23A, FFAR2, HTATIP2, SLC38A10, RPS5, MSRB1, PKMYT1, LGALS2, XPO6, ZCCHC2, APOL1, IRF1, LYRM1, TRIM22, ETV7, PID1, LTF, IFNGR2, SMN1, ASPH, NAT10, RPS12, KCNN3, TMEM272, MYBL2, COL11A2, ERLIN1, FBXO6, CREBL2, H2AC8, PRG3, IL18RAP, GPR162, NCR3, SH2D1A, MTA1, RNASE2, SIGLEC16, CRISP2, ACOT9, RGL4, GAS2L1, TRPM2, CD8A, E2F1, PRKCD, PDGFA, RPLP2, FOSL2, IL2RB, SH2D1B, CROT, LY9, TDRD9, IL1B, TRAT1, CD177, EPN2, TMEM158, ITGA7, H2AC14, JCHAIN, HBQ1, PLBD1, STAT2, CHMP5, ZBTB40, TNFSF10, NFE2, KRT31, TMTC1, HESX1, PDLIM7, CYP1B1, HAPLN3, RPL31, FCER1G, RPS17, ZNF502, CPNE5, RNF19B, EGF, CTTN, AKAP11, H2BC12, FAM174B, PTAFR, HIP1, DSC2, GPR42, FHIT, BPI, VMO1, ELANE, CCR7, CD247, H3C13, IL18R1, CST7, ZCCHC18, SPOCK2, RHOBTB1, HRH2, HLA-DRB5, GYG1, PURA, TMED8, G3BP1, HERC6, UPP1, VIL1, STAT3, SELL, H2BC11, KNL1, CDCA5, IGF2BP3, RPL10, ERI1, IFI35, IL27, ADCY4, HPR, H3C7, FOLR2, ANKRD42, HLA-DOA, TPX2, GRINA, PFKFB3, SYTL2, HSPA1B, TRIM21, RNF213, AGTRAP, GABRP, ADCY3, HES4, AP1S2, TCTN1, AEBP2, ANKRD9, DDX60L, MAP2K3, KIFC1, OR2W3, CEP295NL, H2BC14, SYN2, IFITM2, NELL2, KLRK1, SCN9A, RPL13, BAMBI, KLHDC8B, NLGN4X, IGLL1, ATF3, EPOP, ZNF396, TIAM1, MZB1, LPCAT2, TOMM40L, CCDC78, KREMEN1, NPC1L1, RAB24, XAF1, RAB20, GLDC, GPR88, RORA, PORCN, EPSTI1, CEACAM6, ZNF608, GCH1, RAB19, DOK3, ROPN1L, ZAP70, BICDL2, SPI1, AGRN, CAPN5, TAMALIN, GBP1, RAD54L, ICOS, LHFPL6, MSRB2, CLEC10A, MOB3C, MINDY1, DHRS13, RPL34, SOCS3, DPP4, SLC51A, TNFSF13B, THEMIS, C1GALT1, ABL2, C21orf58, TRIM6, GPR183, ATP1B2, DNASE1L3, EMILIN2, SLC25A36, ABLIM3, AMIGO1, HELB, H2AC7, GSN, OPLAH, LCN2, ECHDC2, NT5C1A, SLC45A3, H3C15, TIFAB, PIGM, GPR78, LRFN1, SLC22A11, FGR, CES1, H2AC16, ZNF418, LGALSL, RTN1, LRRC70, TLE4, RPL17, CBS, SORBS3, GATA3, LILRA5, RELL1, AKAP19, CEP19, RPL18A, CLEC4D, GMNN, DPM2, ALOX5AP, LOC102724652, BATF2, OSM, MAL, ACTN1, FMNL1, SLC38A1, ICAM1, STOM, MKNK1, TTC7B, NRGN, HLA-DRA, GALNT14, C3AR1, KLRG1, NKX1-2, CD55, DHX58, CDPF1, FFAR3, ST3GAL4, NOL3, MATCAP1, GZMA, HOPX, MATK, SERPINB1, ANKFY1, CD59, SGK1, ZBP1, MS4A4A, CCR1, GRAMD1C, GP1BB, GNG8, RRAGD, CDK14, NEGR1, CLU, ZC2HC1A, JUP, CARD16, CD14, MYL6B, PMP22, ACKR3, MOGS, PGLYRP1, EDEM2, IL17RA, WFDC3, H2AC13, HNRNPLL, H1-5, KCTD14, NEFL, RPL24, NAPA, HDC, TRIM5, CDC42EP3, AOC1, IGFBP2, VPS36, GAS7, APMAP, CD38, PIK3R1, NT5DC2, TNFRSF17, GGTA1, APOBEC3B, RPL7, UBASH3A, FOXM1, MT1E, HPSE, CEACAM8, TDRD7, C1RL, CD200R1, ZNF385D, CDT1, SLC2A3, TEDC2, TRIP13, ALOX5, PLSCR1, PARP12, CPA3, SKAP1, CPT1B, HLA-DQB2, ICAM4, KIRREL3, CA5B, NAIP, GADD45B, SLC9A1, FNDC3B, DLEC1, PTTG1, S100A11, RNF125, TNNT3, PHTF1, PIM3, PARP11, PDE4D, TROAP, CORT, MPEG1, GM2A, OR1S1, ITM2A, OVGP1, PLAC8, LAMA3, RBCK1, CTSF, MT2A, NTN5, DOCK4, HMGB4, NLRC3, PADI2, GRAMD1B, RPS10, FAM117B, OIP5, BEX3, DCANP1, JAK3, CACNA1A, GCSAM, IGF1, LCE1B, IFI27, PTMS, CR1L, MANSC1, PSAT1, BATF, LIN7A, SLC7A5, GINS2, BAG1, ZNF540, DCAF16, MDK, ASB2, RPL26, ERVMER34-1, GPR20, PIWIL4, SP110, FANCA, CENPM, IL17REL, SPATS2L, CCR3, OR10A4, PTGER4, STYXL1, NDRG2, KLF12, EXOC3L1, GPR68, AZIN2, UBE2L6, FGD4, PBK, CD96, GTPBP1, CHI3L1, MS4A7, PRL, CRIP2, SPOCD1, RAVER1, RPH3A, ARHGEF10L, LDHB, ENTPD7, PNMA6E, HLA-DMA, NOD2, NOP53, MXD1, CNTNAP3, KLF9, MS4A2, PCNX2, FCGBP, PLCB1, CLIC4, PCOLCE2, MAPK14, UBQLNL, NOC4L, SLC22A4, ENOSF1, FBL, DENND3, NUBPL, MAP3K20, GRN, OLFML2B, TPT1, ITGAM, ZFAND1, PTCRA, TNNT1, GUCY1B1, MS4A14, KRTAP19-2, CD6, RPS7, DCAF12, GK, NAMPT, MX1, NCF4, SIGLEC14, PHF11, CCDC71L, IL11RA, SAMD11, SBF2, GBP2, MPIG6B, CEACAM1, LYRM9, RPS3, HP, GTPBP2, FAH, C20orf141, RGL1, UNC93B1, KLRC1, TFF1, ZG16B, FCGR3A, TCN1, FCRL5, CHST8, CD4, ASPRV1, MITF, LHFPL2, KRTAP2-1, PCLAF, H2AC12, KLRB1, ZNF573, TGFA, DTX3L, ZNF438, LILRA6, GZMK, A1BG, TMEM185B, PRR23D1, PGD, HJURP, RPL39, GOLGA8A, KCNQ3, OR52K1, EXOSC4, CSF2RB, PRC1, CR1, HMGB3, MRC2, PLXNC1, LAMP3, RIGI, NMUR1, SMTNL1, LACTB, IFIH1, TNFRSF4, LAMB3, NQO2, NRN1, IKZF2, MT1B, KIF2C, TPPP3, CNOT6L, SEMA4A, RPL19, ZNF684, TMEM161B, FBXL16, SCO2, TLE5, CD8B2, NEURL1, TAGLN, RORC, SUN1, TMC4, NACA, CTNNA1, RPS8, MILR1, TRAF5, PPARGC1A, TGFBI, RPS23, PTGDR, OAS2, CCDC194, MTF1, B4GALT5, AQP9, ETS2, H2BC3, F5, SEMA4C, DISC1, LKAAEAR1, RPL6, ADAM21, TLE2, LSP1, NDC80, CEP55, MYBL1, PRRG4, CAVIN3, ACOX2, GBP6, PRSS33, GALM, GRAMD1A, RFX7, IFI44, IL23A, LY96, MEX3D, CSGALNACT2, TTC19, MCTP2, HMX2, C13orf46, CTSA, TFPI, SPATC1, RBM20, ZNF112, PARD3, MRAS, GTSE1, CASP1, S100A9, KRT73, KLF8, SH3YL1, CPVL, SRSF6, PIF1, CENPA, CDK1, SQOR, GPR160, RBM19, LEF1, YWHAH, IRF7, CD274, OASL, GRB10, FLOT1, ZFP36L2, STAT1, PDLIM1, ESCO2, RALGAPA2, KPTN, TPST1, KCNJ15, MT1A, CIMAP1B, HOXA10, GBA1, ZNF529, PDIA6, ZNF550, FAM180A, TUBE1, S100A12, BUB1, PAGE2, IL15RA, RHOT1, ITGA1, HCAR2, RAD51, RNASE1, G0S2, SH2B2, CDCA3, TCN2, FGF13, RSPH9, USB1, RPS6, ALPK1, SLC25A39, SP140, BCL11B, ITGB5, RTP4, MGLL, CD244, MYLK, TRAPPC6A, CDC25A, AMPD2, RUMY2, USP18, SLC27A5, FPR1, HSD3B7, DPP7, DCAF17, RPL27, PIK3AP1, OR2B6, AUTS2, LY6E, DRAM1, BNIP3L, MXD3, QPCT, HAGH, SPC25, HLA-DPB1, S100A8, UBE2C, TBC1D8, CXCL10, EXT1, FCGR1A, RGCC, ENOX1, GPR27, GABRR2, CARD6, GPR34, H3C12, CNN1, AKT1, HK3, C10orf105, SLC1A3, PHGDH, TIGIT, DMAC1, KCNJ2, LYN, IL1R2, GBP5, XCL1, CD2, RPS18, CDCA2, KCNE5, RPS27A, MFNG, STX11, IRAK3, CA4, HERC5, POU2AF1, TMEM106B, ECE1, ABCA13, RPS25, PRAG1, IL10RB, CCDC17, AIM2, SARM1, RFLNB, RPL22, STPG3, UBE2S, RASGRP1, GADD45G, HMMR, BRICD5, CEACAM3, RPS20, CDK5RAP2, CRISPLD2, RPL3, TMEM42, CDC45, KCNH5, CYP2S1, WARS1, MCAT, MAGED4B, MMP8, HLA-DRB1, TK1, CNTNAP3B, PLAAT2, ANKRD33, CYB5R2, HCAR3, DYNLT1, SOD2, DDIAS, FCAR, ZXDB, SPC24, TFF2, CHIT1, ISG15, RPL21, SDC1, CAPN1, TSSK4, FBLN5, FBXO25, OAS1, ZNF837, HSF2, LLGL2, HINT1, TP53I13, EPHX2, SH3GLB1, RNF208, DHRS9, H2AC6, HLA-DPA1, MXD4, SLC2A4RG, IGLL5, H2BC9, SEC24D, MYBPC3, FCER1A, PGA3, MICOS10-NBL1, NUB1, ZDHHC11B, CLMB, RPL4, SCGB3A1, TRIM34, CLIC3, TMEM88, H2BC13, VIPR1, GPR174, KLKB1, THEM4, SPNS3, LEPROTL1, TMEM63C, CAMK1D, SEC14L3, PATL1, TGM2, IL1RN, BLVRB, ARPIN, ANKRD2, SMOX, NUDT3, CHRM4, SAMD9, MAPK4, CHEK1, ALOX12, DLGAP5, RPS28, PARP9, EIF3F, FKBP5, CMTM5, LOC100996701, IFI16, SLC66A3, SAT1, PHOSPHO1, CD5, ALKBH7, CYP4F12, ZNF302, DDAH2, H3C8, ACOT7, RPS14, FHL2, TPCN1, GMPPB, RPLP1, ISG20, TXNDC5, OLAH, PSMB9, ARSB, BST2, LAP3, ZNF831, ARG1, RPL18, NACA2, TRIM25, OGT, LPAR6, LGALS9C, NOG, EPB42, LOC101926994, TRIM38, MT-ND3, LRRN1, D2HGDH, SOCS1, SP100, SERPINA1, TFF3, APOBR, HLA-DQA2, MCEMP1, RPSA2, PNMA6A, SHISA5, IFIT5, PYCR1, RPL5, CYB561D2, NLRC4, OTOF, SERPING1, H2AC21, KLHL3, HSPA1A, NES, VASP, JMJD7-PLA2G4B, WDFY3, HLX, PKM, NPPA, AKIRIN2, IGIP, AQP10, PAGE2B, ACTA2, ACSL1, SLCO4A1, PRTN3, GPAT3, TMEM140, ITLN1, GGH, CACNG6, SAMSN1, PPP4R2, SCARF1, CPNE7, AFF1, SLC3A2, APOL6, ABCA1, RPL15, SECTM1, PYHIN1, TLR5, LGR6, MRPL44, DEFA4, UCHL1, H2BC21, PHACTR1, GCNT4, SLC29A1, SYNE1, PNPLA1, TXN, SNX20, H4C8, RRBP1, KIF1B, KIAA0040, CPAMD8, ITGA2B, WASF1, SSH1, DNAAF11, STEAP4, CYP4F2, EIF2AK2, RPGRIP1, ATP2C2, COPG1, MYL9, VSIG10L2, KLHDC7B, ACSM5, PPARG, ANGPT1, CD160, HLA-DQB1, EIF4G3, KBTBD11, IL4R, CMPK2, HLA-B, ABTB3, LOXHD1, RPL38, SAMD3, MMP9, NOXA1, E2F7, CAMK4, H2BC17, RUBCN, SORT1, H3C2, IFNAR1, NADK, H3C3, WDR86, CCNB1, MT-CYB, BEND7, PLXDC1, LILRB3, KRTAP23-1, PADI4, SLC6A19, OAS3, NTSR1, DDHD2, SYNE2, MT1HL1, H2AC19, KLF1, LDLRAD4, ABCB9, GPD2, TIMP2, UBE2D1, RCAN3, HMGB2, LRRFIP2

Column: 41598_2023_37606_MOESM2_ESM.xlsx-Severe_vs_Controls_T2-gene_id
Caption: Supplementary Information 2
Genes (1506): ABCB6, HSD3B7, ANPEP, FCRL3, IL11RA, TPX2, ADCY3, ZNF385D, ZNF302, UBE2T, KCNN3, VSIG10L2, FPR2, IGLL5, ITGA2B, ACOX2, NR3C2, EPHB1, MGST1, MYEOV, CCNE1, GCSAM, REEP5, CTDSPL, H2BC17, PCOLCE2, ROPN1L, AZU1, GSN, AP1S2, SYNE1, KLRG1, MMRN1, GBP5, MDFIC, ATP2C2, CX3CR1, KLRB1, AGTRAP, RAD51, ANO2, ACTR6, CACNA2D2, MX1, VMO1, NRN1, SELL, E2F7, FOSL2, C1QB, LIMK2, ALDH1A1, ZC2HC1A, CORT, ELANE, NFE2, H2BC13, LCE1B, ASAP1, SCGB3A1, KIAA0040, ITK, NDC80, LDLR, PYGL, ZNFX1, PPIP5K2, SSH1, SMOX, SLC16A3, DDX60L, HAGH, TMCC1, CDC14B, SORBS3, GCNT4, GADD45G, HPR, TRIM22, TPM1, HLA-DRB5, TARM1, TNNT3, MAFG, OLR1, GIMAP6, CAMP, DBN1, DDAH2, IRF7, TAGLN, ADM, GINS2, ALG13, FKBP5, PTCRA, KIF1B, SPATC1, CENPA, RIC8B, DPYS, OGT, CETP, ESAM, SERPING1, RAVER1, HERC5, IFI6, P2RX1, NTSR1, BMI1, H1-5, MRPL3, GAPDH, HP, RPS27A, FOXH1, GATA3, SHCBP1, MRPS25, SLC1A3, GDF15, NDUFC2, HLA-DRB1, H2BC5, CD28, MGAM, TLE5, GPR34, SMIM3, TC2N, TMEM204, S1PR5, GIMAP5, CD55, EEF1B2, ETNK2, SEC14L3, SGSH, EVL, ZNF502, H2AC6, LALBA, NLRC3, ZNF268, HEMGN, CAPNS2, LHFPL6, MTF1, CKAP4, TRIM5, RPL21, C1S, CDKN1C, LGR6, SREBF1, LPIN1, RAB19, DYRK2, TAP1, CHPF, CFAP97D2, CCN3, CENPW, UCKL1, FBXL13, HLA-DQB2, CD151, ADRB2, ISG15, RELL1, RAB20, RASA4, RPL23, RPGRIP1, KLRC4, STAT4, IRAK3, PPARG, SPINK2, PLBD1, CDCA8, RABGAP1L, MBNL2, BPI, FGL2, EXT1, ZNF540, H2AC16, H2AC12, VIPR1, POLR1C, MRPL30, MIER3, IL23A, SBK1, FLOT1, GP1BB, THEMIS, ZDHHC11B, CLIC5, ADAM21, ATP2C1, PLVAP, PHGDH, LCN2, IKZF2, LILRA5, INHBA, TRPM2, LRFN1, OAS1, GPR78, ZNF345, CALD1, PARP14, CUL5, IGLL1, PDLIM1, MCM2, NOG, FMO5, RUMY4, GNA15, CNIH1, ZNF92, ARPC5, CLNS1A, FERMT3, CPVL, TBATA, HOPX, NT5M, TRAF5, CYP4F12, TXNDC5, CACNA1A, VASP, GPR68, MYL6B, PLAG1, TBC1D4, RPL13A, ARHGEF16, PRKCH, H3C13, RPIA, ZBP1, LOC102724652, ZNF83, FAM181A, DCAF16, CDK5RAP2, IGFBP2, LONP2, DCANP1, TPT1, SACS, H3C2, CARD6, RGS12, GFI1B, NPC1L1, TRPM6, OLIG1, RSPH9, ACTN1, EIF2AK2, KLKB1, MRPS35, CNN1, ARHGEF10L, TPM4, C3AR1, RPL31, OR1S1, CHI3L1, PDE2A, H2AC15, GZMM, COL11A2, PLEKHA1, ATP1B2, CNN2, H2AC8, ITGB5, EIF5A2, NEXN, DHCR24, PEAR1, SLC6A12, LIN7A, LETMD1, DIPK1B, BEX2, PDLIM7, ZC3H12B, TARP, HIPK2, GIMAP7, CSF2RB, APBA2, CEP104, NAP1L1, RSL24D1, OASL, OLFML2B, INSC, RPL4, FADS1, SLC22A4, RNASE1, CAMKK2, SS18L2, SCAI, NADK, TFPI, ACSM5, PRL, ASB2, CCNB2, SAMD3, CEACAM1, ZNF438, RORA, TP53I11, PRR11, CLEC4D, TEDC2, GMPPB, ZRANB2, S100A8, DPM2, PVRIG, RPS14, ZNF235, H2AC4, USP1, RPL7, VPS36, TMT1B, CXCR6, HBQ1, SHKBP1, UPP1, PCLAF, CD38, STAT3, ITGA1, CLEC10A, NCAM1, RGL4, MILR1, RNF19B, UGCG, FOLR2, BAG1, MPIG6B, ENOX1, ADORA2B, KLRF1, NLRC4, GGH, H3C4, PYCR1, GPR160, VEPH1, SDC1, H2AC13, SOWAHC, KCNJ15, LMBRD1, PLIN3, CRIP2, DCAF17, H3C15, TK1, NAT10, PRSS36, LGALS2, IFIT1, RASGRP1, SLC44A1, TSPAN33, TDRD9, PPP2R2B, OPTN, OXCT1, NEFL, GZMA, LIPH, NES, ACVR1C, MS4A1, SFN, H2BC9, PADI2, TNFAIP6, IL2RB, PKMYT1, LILRA6, FFAR2, IL7R, ZBTB11, MXD4, CARD9, TGFBI, BIK, STOM, SPTLC2, NPPA, S100A12, VMA21, KLHDC1, TUBA4A, DPP4, SNX12, CEACAM6, ASPH, CEACAM8, MICU1, MMP9, TMEM42, H2AC19, ANKRD22, STK26, LANCL1, PGD, ARL14EP, EGF, ZNF721, S100A11, CD5, PPP1R2, ANKRD9, GBP3, CYP2R1, APP, RPS24, DNAL4, HEG1, ADAMTS10, C14orf132, BATF3, EIF3E, FADS2, SPOCD1, FASLG, TMSB15A, PBK, ZNF138, OAS3, ACKR3, WDR43, EEA1, JPH3, WLS, IGIP, COLQ, WNT4, RPS27, UBTD1, CCNB1, CDC45, SH3YL1, ERLIN1, TLE2, AHNAK, TNRC6A, TMEM106B, SAPCD2, PIK3AP1, CBS, RDH14, NMUR1, MCU, ZFAND1, RPS10, KIF20A, TSSK4, OR10A4, SCO2, ZCCHC2, CD6, CLEC5A, SLC2A3, KNL1, PCYT1B, PLXNC1, LMNA, GPR162, ZNF480, PNPLA1, TTLL8, SAMD9L, FBXL16, PRRT4, SCARF1, DNM3, NKX1-2, VWF, GPR27, HDHD2, LTB4R, PMS1, OPLAH, SLC6A4, ABLIM3, PTGDR, FA2H, POLQ, RNF141, CROT, VEGFA, AUTS2, GLIPR1, PDZK1IP1, ITGB2, GPSM1, DMAC1, PCGF5, CCDC80, ZNF30, METTL9, LCK, CLPB, KLHL3, HOXA10, CBR4, AOC1, IGSF9B, MYCL, SULT1B1, CD52, PTTG1, C21orf58, CYB561D2, SMARCAD1, DIAPH3, PRMT6, PIGM, CLASP2, SORT1, ADGRG1, CTDSPL2, CCNA2, RBM20, IL1R2, DRC2, GFRA2, ETV7, STYX, AMPD2, SLC2A4RG, TYMS, RNASE2, TRAM1, FXYD2, SLC26A11, NNMT, H2AC14, AGPAT1, ZNF608, COX7C, APMAP, ENHO, SLC2A14, CEACAM3, ANKRD11, PDIA6, KBTBD3, MCEMP1, FAM174A, MEX3D, CCR3, DSC1, ARHGAP6, GPR174, PRC1, RALGAPA2, CYSTM1, ANKS6, MMP8, GPR42, PIK3CB, GPR183, LKAAEAR1, IFI44, PLAC8, CLIC4, PRG3, SLC12A7, LMNB1, C19orf38, CAMK1D, PDP1, FCGR1A, ITGB3, COMMD6, RAB13, ECHDC2, GNPDA2, MYBL2, RGS16, EPS8, S100A9, CMIP, CD8B2, SMARCD3, CREBL2, CTSF, CAPN1, CFAP97, DNAI2, FANCM, VWCE, GALNT14, MTSS1, CD7, LRRD1, CD40LG, DNASE1L3, ZNF527, TUBB1, PRKAR1B, CCDC71L, LIPT1, JAM3, CPNE5, TMEM40, PCMTD2, CD244, PLOD2, ALOX5AP, LILRB3, GUCY1B1, TXNDC11, FGF13, TCN2, MS4A2, FAM131C, BMP6, RETREG1, PRTN3, TRIM21, C2CD5, SUCO, SERPINE2, RGS4, H3C8, PRR5L, FGD4, GUCY1A1, ITLN1, IFIT3, CCR5, ZNF260, ECRG4, TMCC2, H3C6, SGO1, OAS2, EPSTI1, PLXNB3, SEMA4C, H2AC17, B4GALT5, CR1L, ACTA2, TP53I3, RPL27, PRKACB, TMEM161B, RPL3, GADD45A, RPL3L, IL4R, ELP2, MYZAP, KLHDC2, SERPINB1, ITM2A, REEP1, BEX3, SHISA5, FCRL5, SQOR, MAPK4, MSN, GPR141, IL18RAP, PRR23D1, CCR1, PRR5, KRTAP2-1, ITGAM, LOXHD1, ZXDB, SPAG5, LAMA3, CTNNA1, GPR171, NOP53, KRTAP23-1, ZNF320, F2RL3, AMFR, RUNX3, ABCA13, CAMK2N1, CEBPE, CYP1B1, PLSCR1, RNF125, BCL11B, RPL17, ZYX, AZIN2, RTN3, KLRC3, SPC24, ZWINT, CEACAM7, HINT1, B3GNT8, CA5B, COL17A1, LAPTM4B, YWHAH, MOB1B, HMGB3, H4C8, OBI1, SOCS3, TMEM267, TCF7, ZBTB7B, MAP1A, FFAR3, ATAD1, TSPAN9, PANK3, MINDY1, KIRREL3, CHEK1, HLA-DMB, ZNF529, GNG14, OR52K1, TRIP13, SAMD14, HIGD2B, H4C15, MAL, CTSG, CST7, SLC7A5, RNF213, FABP5, CCL4, DSC2, RPS15A, PRSS33, C10orf143, LYPD2, PRNP, PTGS1, GALM, RHOBTB1, HMMR, CD14, ACOT12, CRISP2, AGPAT5, ADRB1, ARHGEF19, GBP1, GSR, TIMM10, HPDL, CD3E, RPS3A, ITFG1, LEF1, EXOSC4, TBC1D8, GPR88, RLIG1, DLGAP5, LOC112268076, TMED8, ANGPT1, GDF5, HDC, RPL34, PCF11, SLC6A19, KLRC1, GPA33, GPC4, DNAJC13, CCDC91, CDC25A, C20orf141, BNIP3L, ARHGEF17, GPR18, NAB2, CLEC1B, TNFRSF17, SP4, SLC50A1, DRC8, TWIST2, MYLK, PARD3, RPL10L, SH2D1B, TP53I13, BIRC5, BCL6, DISC1, IL17REL, NOXA1, SLC38A10, ANKRD33, TIAM1, UHRF1, RPL22, RPS20, PTMS, AP1M2, HAUS6, HPSE, NUSAP1, ICOS, GSKIP, SETD6, LRG1, CIT, MS4A4A, CITED4, DOK3, TMX3, NYX, BIRC3, KIF3C, SIGLEC5, NTNG2, EEIG1, SGK1, TNFRSF25, SIPA1L2, KRTAP19-2, VASH1, PSAT1, H3C12, ADH5, CYP2S1, TSPO, C10orf105, UCHL1, CEP55, LAMB1, GYG1, CENPN, BACH1, TFF3, RICTOR, MCTP2, KLRD1, TPST1, TMEM181, VIL1, BATF2, GRAMD1B, SH3BGRL2, CD274, PAGE2, TMEM209, FCAR, OTUD6B, GLDC, RPS8, DHRS9, TGFB1I1, PFKFB3, DHCR7, ANTXRL, FBLN5, NDST1, UBE3A, PKM, NQO2, CNOT7, GNLY, CHIT1, LRRN3, PPDPF, AFF1, NT5C1A, CMPK2, HSF2, RPS3, FANCA, RSAD2, RPS6KA5, PID1, CYP4F2, DENND3, CEP295NL, RPL5, TLN1, IL1RN, RTP4, TCN1, LEPROTL1, STPG3, ZNHIT3, AKAP7, SLC38A1, C1RL, CD3G, ACOXL, FSTL3, ZNF418, RPL39, AEBP2, LHFPL5, HOMER2, EIF4E3, MKI67, MCM6, ATF7, B9D1, POGLUT1, CAPN13, HLA-DPB1, THSD1, SPATS2, ENPP4, TRUB1, ESCO2, ACSL1, IFI27L1, SLCO4A1, TRAT1, HOMER3, ITGB4, SUN1, GBP2, FRMD3, CLSPN, JAK3, MYBPH, TRABD2A, C16orf95, LY6G6F, H2AC21, CTSO, MCTP1, FKBP11, PGAP3, LY6E, LAP3, FAM169A, GNAZ, PIWIL4, IL27, LHFPL2, USP53, RPL9, CTTN, INSL3, CACNB4, IFI35, GP9, PNMA6E, AIM2, MSRB2, NDRG2, CD63, PGLYRP1, QSER1, TMEM38A, CA4, CACNG6, HLA-DPA1, MME, H1-2, KCNE5, AGL, H4C6, STRADB, CCDC78, NELL2, CD2, MATK, MANSC1, TIMP1, FAH, TCTN1, IFI44L, RPS23, FAM180A, LY9, CRTAM, PTGDR2, TMEM88, FHIP2A, IL1R1, HLA-DQA1, RPL15, OR52K2, LOC101926994, KIF2C, ARHGAP12, RNF208, RPS17, IFI27, EPHX2, HLA-B, H2AC7, MZB1, ACRBP, NOC4L, GM2A, TPPP3, F12, ANO10, ADORA2A, MXD3, BUB3, ALOX12, GRAMD1C, SARAF, FAM43A, H3C10, ALPL, WDR86, SLC2A5, GRB10, ZFP30, OTOA, IFITM1, CACNA1E, CAMK4, GARRE1, TMEM50B, UBE2S, ERVMER34-1, LPAR6, DEPP1, PARP9, FLOT2, GCH1, PXK, PFDN5, CENPM, PLEKHB2, PLA2G7, MCAT, PRAG1, NEURL1, KCNQ3, BPIFB2, CDKN1A, ITGA7, SMIM13, TLE4, ABTB3, QPCT, TLR5, TIGIT, BAALC, CSRNP1, KCTD14, AKR1C3, TUBE1, CDK1, RAB32, MGLL, TTC7B, LTBP1, KLF12, EOMES, ZCCHC18, ATP9A, CD69, TMC4, KLRK1, E2F1, AURKA, SMR3A, ZNF579, EEF2, TFAP2A, OTOF, CTSD, MYBL1, DPY19L4, MS4A7, PLAAT2, IGF2BP2, CSF1R, KLF8, DYNC2I2, DYSF, USB1, FGFBP2, STON2, MCM4, DENND6A, SERPINA1, PTPN4, HLA-DMA, ITGA4, SPI1, A1BG, CYLD, LTF, HJURP, MAP2K3, SLC9A1, HLA-DOA, GRN, BEX1, SRSF8, OR10G4, PTGIR, GPR20, FANCI, DCT, RECK, RPS13, VEGFC, MYL9, CLU, SMN1, ELOVL7, CYTH3, GPR84, KLHDC7B, RUMY2, MS4A14, TUBA8, ASTN2, SIGLEC14, ABCA1, DNAAF9, STXBP2, SKAP1, KCNA3, BORCS7, H3C7, PADI4, DEPDC1, LRCOL1, ST6GALNAC6, TMEM119, LRRC40, CDA, P2RX7, XAF1, PASK, ACTBL2, PURA, H2BC15, IL18R1, ANKRD34B, PIK3R1, ARG1, DUSP2, C6orf120, MRC2, RPS6, MITF, SLC25A36, PTGR3, CD160, LGALS1, RAD54L, CYB5R2, FTHL17, SLC26A8, CDT1, HNRNPA1, OIP5, KIF11, TECPR2, SEMA4A, PTGER4, POU2AF1, RPL30, SKA1, FAM76B, FPR1, ZNF12, CDCA5, ZSWIM7, PLCB1, UPB1, MGAM2, CYP2U1, EIF3L, DTL, FCMR, CYP51A1, TGFA, TOMM7, XPO6, FBL, CAVIN3, HK3, LAMB3, MEX3C, TMEM158, ASPSCR1, C13orf46, CHST8, PSIP1, PF4, EEF1A1, MAP2K6, CLIC3, KRT31, PTAFR, RERE, DUSP6, RPS21, GBA1, OLFM4, UBE2Q2, THEM4, SYTL2, NECTIN2, TBXA2R, PML, SLC66A3, CD8A, KIF14, RPH3A, FHL2, CENPF, H3-7, HCRT, ATF1, ECE1, EHD3, CD200R1, MYBPC3, FOXM1, CLEC11A, RALGAPA1, GOLGA8A, FAM20A, SAMD11, MALL, GNG8, CILK1, TMEM140, ST6GALNAC1, ANKRD46, LRRFIP2, RPL13, NAIP, CCDC14, NCR3, IL10RA, PDGFA, H1-1, AQP10, ABCC3, DTX3L, ITM2C, RPS18, ZNF112, ZAP70, ARSB, GBP6, CDK14, KPTN, CD96, CRYM, CAP1, GZMK, EIF4G3, FAM151B, MIB1, KRTAP10-12, ACER3, GRPEL2, RTN2, TIGD3, UFL1, NRGN, RSPH14, GINS1, ZFP90, CXCR3, GP6, RETN, STAT1, SMAD3, CD3D, PLAUR, RPS4X, IL1RAP, ZFYVE28, FBXO6, EMP3, ICAM1, SPARC, ARG2, RPL41, SAMSN1, FAM117B, CHAC1, PI16, AMIGO1, H1-6, CTSA, JCHAIN, RPS29, LOC100996701, NT5DC2, CD177, SLC25A6, GSTM5, H2BC12, H2BC14, PLAU, HAPLN3, AP5B1, KIF3A, DDX18, H2BC3, APOL6, ARL4C, AKIRIN2, ETS2, CDCA2, CDC42SE2, REPS2, LDLRAD4, SCN9A, SLC4A7, PSTPIP2, TMEM263, PCSK6, PTTG2, PF4V1, DNAJC5, HLA-DRB4, KLHDC8B, CDC42EP3, NKTR, CAB39, BAMBI, CD24, KIFC1, DEFA3, MED14, FCER1A, ZZZ3, CSTL1, CYB5R3, TNNT1, TREML1, TIFAB, LUC7L3, AGRN, RPS5, PECR, RYK, TJP2, CCRL2, IFIH1, SLPI, PCNX2, HLA-DQB1, SPC25, IGF1, IFNGR2, H2BC11, HLX, CNOT6L, SH2D1A, RORC, H4C4, LGALSL, C4BPA, GTSE1, KIAA1958, C12orf57, SLC51A, VSIG10, IFITM2, ZNF354B, PLOD1, HMGB4, PRIMA1, SMTNL1, CD8B, GOPC, ROBO3, ANXA3, MICOS10-NBL1, GCOM1, MPO, DEFA4, RNF11, ELMOD3, NUBPL, ANXA2R, RPS7, FOLR3, CFAP36, RFX7, SMIM1, BCL3, OLAH, GMNN, ZNF550, XCL1, KIR2DL4, MOSMO, TMEM54, CARD16, CEP20, MAPK14, GK, HLA-DRA, CSGALNACT2, CPA3, MRFAP1L1, GABRP, PRKAR2B, SLC27A5, RFTN1, H2BC21, PYHIN1, FNBP4, SPOCK2, RPSA2, H2AC11, FSTL1, AKAP11, DDX60, PPARGC1A, ATP8A1, SARM1, TMEM91, C1orf198, SELP, AGBL4, BEND7, RPL26, APOBR, KLF9, PRRG4, FCRL6, CR1, YIF1B, PTX3, CRISPLD2, SNCA, H1-0, ZNF831, SIAH1, INPP4B, PAGE2B, TMEM272, LIMS1, G0S2, TROAP, ZNF383, LLGL2, C3orf18, EGFL7, SPTB, F13A1, SPATS2L, TRAF1, ANXA8L1, GPRASP1, BMX, UBE2C, CD247, ACOT7, CMTM5, BUB1, CDCA3, SIAE, RRAS2, CLDND1, KREMEN1, FCGBP, UCK2, IFITM3, IQSEC2, AKAP19, PHC3, GAS2L1, OTP, WASF1

Column: 41598_2023_37606_MOESM2_ESM.xlsx-Severe_vs_Controls_T3-gene_id
Caption: Supplementary Information 2
Genes (832): MYBPH, NUDT4, CR1, WASF1, CD24, SH2D3A, CEACAM8, SAMSN1, GADD45A, RPGRIP1, KLRD1, EIF2AK1, H2BC14, TMEM204, SELENOP, KIF1B, ZNF540, CD3E, NDRG2, RSPH9, PF4, SMIM24, KREMEN1, METTL9, IGF2BP2, IQGAP3, PID1, PDE2A, GMPR, CTSA, CRISP2, GYPE, PRSS50, MRPS35, H2AC16, PADI4, GYPB, SPOCK2, G6PD, RHAG, HOMER3, CIRBP, NMUR1, CYBRD1, IGFBP2, PLXDC1, IGLL1, OLR1, MPO, YOD1, KIF11, SELP, LLGL2, CENPU, H2AC13, SLC4A10, FOLR2, RAB32, PYCR1, EPHX2, HLA-DQB1, TPM4, CCR9, TP53I3, VEGFC, OLFM4, TWIST2, ACRBP, ZNF573, MMP8, ZNF502, HLA-DRB1, CLIC4, CNN1, SH2D1A, P3H4, KANK2, COL17A1, SPC25, SLC26A6, ZNF329, ORM1, TEX52, CCNB1, RAD54L, BAMBI, TMEM158, TMSB15A, SLC26A11, H1-2, HDC, STMP1, COLQ, NTSR1, SYTL2, H2AC17, HOMER2, KIF14, OVGP1, MAOA, KLHDC8A, TMEM119, ZFP30, CD38, GUCY1B1, VCAN, FRMD3, RMI2, CYB5R2, DCANP1, SMIM1, MPIG6B, ASB2, FKBP9, PTGDS, STOX2, YWHAH, HK1, FAR2, DHCR24, CLIC3, HMMR, TNNT1, H3C15, PPARG, CACNG6, RETN, MKRN1, FRMD4A, CRIP2, ABLIM3, GZMK, FCAR, KRTAP10-6, MAP2K3, CACNA2D2, C1orf198, DNM3, PTGS1, H1-5, UBE2H, IFIT1B, H2BC3, TUBE1, SLC6A12, MICOS10-NBL1, CAVIN2, IRAK3, HTRA1, PLOD2, GMNN, PRTN3, TRAK2, SH3BGRL2, KIF2C, DNAI2, ATP2C1, ZDHHC11, XCL1, MDFIC, HLA-DRA, FOXM1, RTN2, AHSP, MIMS2, GUCY1A1, CDC14B, ALAS2, ANO10, TK1, GLDC, PYHIN1, PCLAF, TROAP, BPGM, H2AC11, GDF15, SORT1, ABCC4, EXOSC4, CAMP, SELENOM, EIF1B, HPSE, LAPTM4B, TMEM8B, NCR3, AKAP19, ALOX12, SLC4A1, TLN1, GP1BB, RSU1, CR1L, RNF182, TRAF1, CLEC1B, DEFA3, PKM, SKA1, TFPI, PASK, HLA-DMB, THEMIS, PIP5K1B, HBM, DNAJA4, CLCN3, CENPA, NT5M, MYL4, CDK5RAP2, TRIM58, RASGRP1, FAXDC2, TACSTD2, SLC6A4, RGL4, CHPT1, MYCL, TUBA8, CISD2, MMP9, RNF208, TMCC2, ASPM, RIOK3, TPST1, FCER1A, RAB13, PLBD1, DHCR7, H4C8, LTF, SLC6A9, GPR84, TLE5, TNFRSF17, NUSAP1, MGAM, NNMT, ECRG4, PBK, GGH, BOK, C3orf18, RPS6KA5, GPR20, B4GALT5, ST6GALNAC6, PEAR1, NDST2, FECH, LY6G6F, SOX6, TUBB1, EOMES, CDK14, TCN1, CIT, LMNA, CPA3, HEPACAM2, PVRIG, ZNF608, CYB5R3, TSPAN9, CYB561D2, SAMD14, CSTA, TPM1, SLC7A5, ZNF579, UPP1, LYRM9, VSTM1, CRYM, ITK, TMEM25, MMRN1, ACVR1C, TARM1, ANG, CKAP4, PITHD1, HP, MOSPD1, MAFG, FCRL3, MS4A3, CTSO, BMP6, IGFBP3, PCOLCE2, PNPLA1, MS4A4A, MITF, OIP5, VEPH1, CLEC10A, GALNT14, ANKS6, F5, TENT5C, SPAG5, DPCD, GABARAPL2, ANXA3, TIGIT, AQP10, CDK1, IL1R2, PFKFB3, TCF7, CBS, LRRN3, MZB1, TLCD4, GCNT4, ACTA2, GPR68, BEND7, FCRL6, MYB, CAVIN3, PLEKHB2, SLCO4A1, SLC6A19, APOL3, LHFPL6, STEAP3, GNG8, CLEC11A, EIF1AY, ESCO2, PCYT1B, GTSE1, RNASE2, TAP2, TRIM10, FERMT3, FADS2, ATP9A, AMFR, MATK, NT5DC2, ARHGAP18, CMTM5, MACIR, UHRF1, PPP2R5B, SMOX, CCR3, PYGL, MTURN, H2AC19, RGS16, YIF1B, GLRX5, PCNX2, GNG11, ZFYVE28, ANK1, INHBA, FBXL16, FSTL1, H2AC4, MCM4, NOXA1, ACOT7, AMIGO1, PGLYRP1, PAQR9, CENPW, IGF2, TGM2, TXNDC5, DYSF, SH2D2A, RPH3A, DDIAS, CTTN, GFI1B, OLAH, DYRK3, EGF, ABCC3, MOB1B, CENPM, HK3, PDLIM1, CD6, ANKRD9, CA4, DYRK2, CCNB2, AURKA, GCSAM, CKS2, HAPLN3, SERPINF1, FBLN5, H2BC11, MYBL1, TLE2, RAD51, SPTA1, TGFBI, VSIG10, IL40, CLIC5, VSIG1, PTGDR, CLU, CDC45, ARL4A, EVL, XK, SPC24, BMX, MAL, MMD, BEX3, USP53, ZSCAN18, ITGB5, NECTIN2, HSD17B8, JCHAIN, H2AC7, CYP4F2, F13A1, ANKRD22, SLC6A8, SEC14L3, C1QB, TFDP1, DIAPH3, SPTB, ACKR3, GPR141, HPR, ZNF678, CYP1B1, CEACAM6, KRTAP19-2, RORA, GAS2L1, CA1, BPI, ABCA13, GRB10, DEFA4, TSPAN5, ZNF831, LGALSL, ZNF385D, CRTAM, ADORA2B, ARG2, INPP4B, NRGN, ELAPOR1, ATP2C2, ATP8B4, PCSK6, KLF5, HLA-DQB2, TIFAB, S1PR5, ORM2, KLRK1, MYLK, ESAM, NOP53, MAP1A, HLA-B, ARRDC3, LILRA5, HYAL3, LCN2, PRAG1, ATP5F1E, PGAP3, TIMP1, UGCG, CHEK1, GOLGA8A, ENHO, EPHA4, TNFRSF25, NELL2, GINS1, PTTG1, MTERF4, KLRF1, ADRB2, XPO7, CREG1, MCM2, ANKRD34B, SLC44A1, GPR183, F2RL3, TRAT1, ZBTB20, BCL11B, PBX4, PBX1, QPCT, E2F1, MGAM2, EPSTI1, UCHL1, LMNB1, CDC42EP1, SPARC, ENDOD1, MYL6B, PRRG4, FCGBP, WDR86, SLC22A16, GNAZ, TEDC2, CD40LG, TNS1, TC2N, VTI1A, MGST1, FAM20A, GSN, IL2RB, SLC24A3, FAH, CHIT1, GPR146, DLGAP5, IL7R, TMEM38A, LHFPL2, PRKAR2B, CYSTM1, GCLC, H2AC15, CCL4, SPA17, VWF, FLCN, C9orf40, GPR174, MSN, FKBP1B, CXCR6, SLPI, DEPDC1, SLC38A5, CRISPLD2, DMTN, BUB1, IL23A, PRKCH, PINK1, PNMA6E, KLHL3, HMGB2, SBK1, CDKN2C, CD151, CDCA2, HMBS, DACH1, KLRG1, ZWINT, ZNF529, LTBP1, BEX1, LRRD1, C5, S100A8, CD247, GIMAP5, SCN9A, CYP51A1, SLC2A3, TMCC1, CENPF, CLEC4D, S100P, PTX3, ANO2, ZAP70, PI16, PTPRN, TMT1B, RAP1GAP, DSC1, FASLG, CCNA2, LEPROTL1, PRRT4, ITGA2B, KLF12, XKR3, OSBP2, NTN5, RUMY4, FCRL5, TDRD9, MGLL, RORC, BIRC5, EEIG1, SLC26A8, MXI1, CYLD, VCL, CTSG, LDLR, PRUNE2, SLC14A1, THEM5, KCNN3, TTC7B, TXN, SFI1, RNASE1, TEX2, SIAE, ALG13, PNP, GSTM5, PIWIL4, APBA2, TMEM255B, CD8A, PLIN3, TMTC1, FSTL3, DTL, STMN1, CLPB, NEFL, ABCB6, GP9, FHL2, IFI27, FOLR3, CD160, H2AC14, TUBB2A, CAPN1, HMGB3, MKI67, CEACAM7, PPBP, TRPM2, E2F2, CEP55, ITGB3, FANCA, RUNX3, CTDSPL, IL11RA, ACOXL, HLA-DRB5, GBA1, ZDHHC11B, DBN1, SEMA4C, GP6, S100A9, KIFC1, PROS1, CLIC2, TBC1D22B, SPOCD1, CTSD, CDCA5, GATA3, PARD3, TAL1, LY9, TSPO, MCM6, CPNE2, NEURL1, MYBL2, H2BC5, CEACAM1, TFF3, SLC1A5, GINS2, NLRC4, H1-0, E2F7, MPP1, SGO1, GSPT1, GRN, H2AC12, ANXA2R, PHGDH, SKAP1, WNK1, ARHGEF17, MSI2, ELANE, SHCBP1, ELOVL7, KLRC4, CLSPN, PRC1, SPON2, PDE6H, AIM2, VIL1, RAB2B, NEDD4L, PRDX2, TYMS, FAM169A, CDT1, ERLN, PGD, RHOBTB1, CITED4, NPRL3, HLA-DPA1, KLRB1, ARHGEF37, GZMM, CYB561, PTGDR2, CFAP36, KLRC1, ATP1B2, TERF2IP, STON2, TMEM54, TREML1, STAT4, SLC22A4, MYL9, PLSCR1, TGFB1I1, MCEMP1, SH2D1B, RASA4, IGLL5, KCNK5, MICAL2, NOG, DNASE1L3, HJURP, PLXNB3, TRABD2A, CALD1, FADS1, PDGFA, CD177, PRSS36, TCTN1, ITGA7, EHD3, MS4A2, PLA2G7, TBXA2R, ARL4C, TSPO2, PRTFDC1, RNF10, GYG1, KNL1, CEBPE, AMPD2, LDOC1, SIGLEC5, LIMS1, MPL, RHCE, H3C2, HOPX, DCAF6, NLRC3, GPRASP1, LONP2, CDCA3, TIGD3, THEM4, HLA-DPB1, CTNNAL1, UBE2C, TPX2, PF4V1, CARD6, PLEKHA1, ADAMTS10, SIAH2, STOM, GNLY, YBX3, SARM1, CA2, FOXO3, APP, ASPH, SAMD3, SLC2A5, NOL4L, EGFL7, CD96, SLC2A1, CCN3, CD7, H3C10, PKMYT1, TBC1D4, MAPK14, MSRB3, JMJD7-PLA2G4B, H2BC12, S100A12, FAM151B, CETP, MICALL2, GNG14, BEGAIN, TFRC, RIPOR3, AZU1, ARG1
